Gene lists read by software from the paper's tables and supplementary files (Rummagene). Names were converted to human gene symbols, whatever the organism studied; row order is not kept.

Genes (5): ENPP2, LPAR1, SH3PXD2A, RPL13, CA9
Column: cells-13-01152.nxml-Table_1-Target_Genes

Paper: PMC11240699
